Paper: PMC9465887
Source: Rummagene, which extracts columns of genes from supplementary tables. Genes are given as human symbols even where the study used another organism, and not in the table's order.

Column: 12885_2022_9984_MOESM6_ESM.xlsx-Sheet1-Supplementary_Table_1_The_list_of_immune-intrinsic_evasion_genes
Caption: cohorts, including transcriptional expression on immune evasion genes (IEVGs) and corresponding survival information of **1**  Additional file 6: Supplementary Table 1. The list of immune-intrinsic evasion genes
Genes (178): VPS16 PTAR1 FADD PPP1CA NUP188 DOT1L CAD HEMK2 NDUFAF6 MAPK1 CALR GALE HEXIM1 NDUFA13 PDIA3 DPH5 RB1CC1 IRF1 DNTTIP1 TAB2 STAT2 BCL2L1 MED24 AGO2 IFNAR1 SLC25A32 ATG3 UFC1 SETD1A EMC8 MED23 SCAF4 HIRA IFNGR1 IFNGR2 EMC3 ATG7 WIPI2 TNFAIP3 IFNAR2 PCBP2 NXT1 VPS4B TAPBP CUL3 VDAC2 PIGK SRSF7 HCFC2 UFL1 KLF16 SOCS1 BRAT1 MOGS WWP2 ATXN7L3 IRF9 TBK1 ADAR ATG10 TAP1 ATG12 PPP2R2A PDSS2 ARF6 ACAD9 KAT6A B2M VPS13A COX6C OTULIN UBR5 JAGN1 TNFRSF1A STOML2 JMJD6 OTUD5 F8A1 KMT2A TGFBR2 ATP13A1 TRADD PKN2 RBM15 FITM2 VPS29 ZC3H3 UBE2N YAP1 NCBP1 SMG7 MEN1 BOLA3 MGAT1 HDGFL2 DCP1A CHMP5 DNAJC13 MED16 IKBKB PDCD6IP TRPM7 ANAPC15 JAK1 RIC1 ERP44 JAK2 PCED1B SETDB1 DICER1 TRAF2 STAT1 VPS35 TMEM127 MTA2 LIPT2 SPCS1 WDR83 PIGU RNF31 UXS1 ERAP1 RCE1 PI4KB INO80 GPAA1 ATG9A TFRC CFLAR CREBBP RGP1 IKBKG RBCK1 DET1 CEP55 PPP1R8 ATG101 UBE2G2 ACTB FNTB PRKCSH S100PBP WDR7 IPPK ATG14 MAP3K7 PSMB9 TAB1 TMEM208 ZCCHC14 HDAC1 CHIC2 PTPN2 PSMG1 SARNP EMC6 EMC4 GLS PSMB8 PIGQ PIGT IST1 NPLOC4 PPP2R3C FAS BECN1 BRPF1 EIF3H HSPA13 SRRT TAP2 TNFRSF1B EMC2 AHSA1 PIGS ATG5 SUSD6 USP7
